Paper: PMC1949830
Source: Rummagene, which extracts columns of genes from supplementary tables. Genes are given as human symbols even where the study used another organism, and not in the table's order.

Column: 1471-2164-8-252-S1.xls-Residues-Unnamed_0
Caption: Additional file 1Exon structure of the isoforms studied. The file provides a description of the exon structure of the isoforms analysed in the present article (Table 2). Most of the data were obtained after querying the ENSEMBL [44] and NCBI Gene databases [43]. Part of the data were also obtained after aligning the target isoform with the genome of the corresponding species or using the SEDB package [66]. Finally, in four cases (GSG2, Jmjdb1, fbxl10 and mez2, from human, mouse, frog and maize, respectively) no information could be retrieved. The structure of the file is the following: the first column corresponds to the name of the genes; the second column corresponds to the isoform size; the third column corresponds to the organism; and the following columns correspond to the exons constituting the isoform. Each gene is preceded by a line with these fields and the order of each exon within the gene (exons with no order number correspond to parts of the isoform sequence for which the exon could not be identified). For each gene the data given in the first line correspond to the longest, full-length, isoform; data in the following lines correspond to the remaining isoforms. The numbers within each exon cell correspond to its size in amino acids. A colour code was used to distinguish constitutive exons (red), alternative initiation sites (yellow), intron retentions (green), and sequence stretches with no exon(s) assigned (lilac)  Click here for file
Genes (27): EZH2 KMT2A KMT2C KDM2A KDM1A SUV39H1 SMARCA2 KAT2A KMT2B SMARCA4 KDM4B HASPIN KAT8 EHMT1 SUV39H2 PRDM2 RPS6KA5 KDM2B CARM1 ATM EHMT2 MORF4L1 SETDB1 SMARCA1 PRKDC NSD1 RNF40
